Paper: PMC11239944
Gene lists read by software from the paper's tables and supplementary files (Rummagene). Names were converted to human gene symbols, whatever the organism studied; row order is not kept.

Column: 41418_2024_1306_MOESM6_ESM.csv--geneId; 41418_2024_1306_MOESM6_ESM.csv--gene_symbol; 41418_2024_1306_MOESM6_ESM.csv--gene_name
Genes (153): ACBD6, ACTL6A, ADGRV1, AFG3L2, AGFG2, AKTIP, ALMS1, ANKHD1, ANKRD50, AP1AR, ARHGAP5, ASAH1, ATP2B1, ATP9B, ATXN3, B9D1, BARD1, BCAS3, BHLHE40, C1orf174, CAMLG, CBLB, CCM2, CCNE1, CDC73, CDK13, CDS2, CIC, CISD1, CREB1, CTCF, CTDP1, CYP4V2, CYTH2, DCUN1D4, DESI2, DIPK2A, DNPEP, DSEL, E2F3, EEA1, ELL2, ENKUR, ERO1B, ETF1, EXTL3, FAM76B, FER, FHIP1B, FXR2, FYTTD1, FZD1, GPSM3, GSK3A, GSK3B, HACL1, HDAC4, HS3ST3B1, IBA57, IFRD1, ING3, KAT6B, KCTD9, KDM4A, KDM4B, KHSRP, KRAS, LCORL, LINS1, LRATD2, MATN1, MBOAT7, MEX3C, MICU2, MSMO1, MTFR1, MXD4, NAP1L1, NDUFA11, NFYA, NMRK1, NPAT, NR1D2, NUMB, NUP98, OTUD4, OTUD6B, P4HB, PANK3, PCF11, PDCD10, PDS5A, PEG3, PER3, PGK1, PGRMC2, PIK3R3, PJA2, POLM, POMT2, PPP3CA, PROSER1, PRR11, PWWP2A, RAB1A, RAB2A, RAB5B, RALBP1, RAP2A, RPA3, RPS6KA2, RRM2B, RSU1, SAMTOR, SERTAD2, SF3B5, SHOC2, SIK2, SLC2A8, SLC4A7, SMARCA2, SNX14, SP1, SP4, SRF, STAG1, STARD9, STAT2, SUCO, SUV39H2, SYNCRIP, TBC1D10B, TBC1D5, TDG, TDRD3, TEDC1, TIAM1, TIPARP, TOR1AIP1, TPR, UBE2D3, UBP1, USP34, USP53, VIRMA, WDR12, ZBTB18, ZBTB2, ZBTB20, ZBTB5, ZGRF1, ZNF367, ZNF395
